Paper: PMC11159533
Gene lists read by software from the paper's tables and supplementary files (Rummagene). Names were converted to human gene symbols, whatever the organism studied; row order is not kept.

Column: sj-docx-1-ict-10.1177_15347354241259182.docx-0-Gene_name
Genes (116): VEGFA IL1B ERBB2 IGF2 ADRB2 CDKN1A IL2RA FOXO1 BCL2 CXCL2 CDH1 LYZ CTTN ALB TNF TYMS HDAC1 CASP3 PXN MDM2 ARRB2 AGTR1 CRKL MMP3 ADRA1A SMAD2 EZR PIK3CD FGF1 CASP8 NOTCH1 POMC FASLG EZH2 CCNB2 PSMD9 MCM4 CDK1 PTK2 CCNA1 WNT5A CCND3 AURKA TNFSF10 CCR7 MYC RUNX3 MCM7 AVP SNW1 STAT3 CD44 ESR1 ARRB1 MTNR1A IL10 FAS PIK3CA HIF1A E2F1 KRAS ADRA1D RELA PTEN CDKN2A SYK ADRA2B CXCL5 CXCR2 MAPK3 SYT1 SSTR2 AR AKT1 MMP9 TERT INS PIK3CB IGF1R ACTN2 FGF2 MAPK1 CCND1 ADRA2C FADD HTR2C THBS1 HRH1 IQGAP1 PTGER1 MMP2 PDPK1 ANXA1 HTR2A SIRT1 SH3GL2 MMP1 ROCK1 OPRK1 FGF3 CHEK1 RAF1 EGFR PCNA WWP1 TIMP1 TP53 HSP90AB1 TOP2A FN1 GPER1 ADRA1B CTNNB1 ADRA2A SSTR5 IGF1
